Gene lists read by software from the paper's tables and supplementary files (Rummagene). Names were converted to human gene symbols, whatever the organism studied; row order is not kept.

Genes (682): ABCB1, ABCC2, ABCG2, ABL1, ABL2, ACE, ACTB, ACTG2, ADAR, ADH1B, ADH1C, ADRB3, AFDN, AFF3, AGRP, AHR, AIM2, AKR1C2, AKR1C3, AKT1, AKT2, ALDH2, ALK, ALOX12, APAF1, APC, APOA4, AR, ARAF, AREG, ARHGDIB, ARID4A, ARNT, ATF1, ATM, ATP1A2, AXL, BAD, BAG1, BAK1, BARD1, BCL2, BCL2A1, BCL2L1, BCL3, BCL6, BCR, BIRC2, BIRC3, BIRC5, BLM, BMI1, BMP4, BRAF, BRCA1, BRCA2, BTK, CALCR, CASP1, CASP10, CASP2, CASP3, CASP8, CAV1, CBL, CBLB, CCN2, CCNA2, CCNC, CCND1, CCND2, CCND3, CCNE1, CCNH, CD34, CD40, CD44, CD59, CD82, CD9, CDC25A, CDC25B, CDC25C, CDC42, CDH1, CDH11, CDH13, CDK10, CDK16, CDK2, CDK4, CDK6, CDK7, CDK9, CDKN1A, CDKN1B, CDKN1C, CDKN2A, CDKN2B, CDKN2C, CDKN2D, CEACAM1, CEBPA, CGA, CHEK1, CHRNA1, CHRNA2, CHRNA3, CHRNA4, CHRNA7, CHRNB1, CHRNB2, CHRNB4, CNN1, COL18A1, COL1A1, COL1A2, COL4A3, COMT, CREBBP, CRIPTO, CRK, CRKL, CSF1R, CSF2, CSF3, CSF3R, CSK, CTNNA1, CTNNB1, CTSD, CTSL, CTTN, CUL2, CXCL8, CXCL9, CYP11A1, CYP17A1, CYP19A1, CYP1A1, CYP1A2, CYP1B1, CYP26A1, CYP2A6, CYP3A4, DAB2, DAP3, DAPK1, DBH, DCC, DCN, DCTD, DDB2, DDIT3, DDX6, DEK, DHFR, DHPS, DIRAS3, DKC1, DLG3, DMBT1, DPYSL2, DRD1, DRD2, DRD4, DSP, DTNBP1, DVL3, E2F1, E2F2, E2F3, E2F5, EEF1A1, EGF, EGFR, EGR1, EIF2AK2, EIF4E, EIF4E2, ELF4, ELK1, ELK3, ELL, ENC1, ENPP1, EPHA1, EPHB4, EPO, EPS15, EPS8, ERBB2, ERBB3, ERBB4, ERCC1, ERCC2, ERCC3, ERCC4, ERCC5, ERCC6, ERCC8, ERG, ESR1, ESR2, ETS1, ETS2, ETV1, ETV4, ETV6, EVI2A, EXT1, EXT2, EZR, FANCA, FANCG, FAS, FASLG, FAU, FCGR2A, FCGR2B, FER, FES, FGF1, FGF12, FGF2, FGF3, FGF4, FGF5, FGF6, FGF7, FGF8, FGF9, FGFR1, FGFR2, FGFR3, FGFR4, FGR, FHIT, FLI1, FLT1, FLT3, FLT4, FOLH1, FOLR1, FOS, FOSB, FOSL1, FOSL2, FOXA1, FOXC1, FRZB, FSHB, FSHR, FYN, FZD7, GADD45A, GAPDH, GAS1, GAS7, GFI1, GH1, GHR, GHRH, GHRHR, GK, GLI1, GLI2, GLI3, GML, GMPS, GNRH1, GNRHR, GRB2, GRB7, GRM7, GRPR, GSTM1, GSTP1, HBEGF, HCK, HDAC1, HDGF, HFE, HIF1A, HLA-DPB1, HLF, HMGN2, HMMR, HNRNPAB, HOXA9, HRAS, HSD17B1, HSD17B2, HSD17B3, HSD17B4, HSD3B1, HSD3B2, HTR1A, HTR1B, HTR1D, HTR2A, HTR2B, HTR2C, ICAM1, IFNAR1, IFNAR2, IFNG, IFNGR1, IFNGR2, IGF1, IGF1R, IGF2, IGF2R, IGFALS, IGFBP1, IGFBP2, IGFBP3, IGFBP4, IGFBP5, IGFBP6, IGFBP7, IKZF1, IL11, IL12A, IL12B, IL13, IL1A, IL1B, IL1RN, IL2, IL3, IL4, IL6, IL6R, IL9, ILK, ING1, INHA, IRF1, IRS2, ITGB1, ITGB4, JAK1, JAK2, JUN, JUNB, JUND, KDM5A, KDR, KDSR, KIT, KLF6, KMT2A, KRAS, L1CAM, LAMB1, LCK, LCN2, LCP1, LHB, LHCGR, LIF, LIG1, LIG3, LIG4, LIPC, LIPE, LMNB1, LMO1, LMO2, LTA, LYL1, LYN, MAD2L1, MAF, MAFG, MALT1, MAOA, MAOB, MAP3K8, MAPK10, MAPK14, MAS1, MASP1, MASP2, MATK, MAX, MBD2, MC2R, MC4R, MCAM, MCC, MCF2, MCL1, MCM2, MDM2, MDM4, MECOM, MEN1, MEST, MET, MGMT, MLF1, MLF2, MLH1, MLLT3, MLLT6, MMP1, MMP10, MMP14, MMP2, MMP3, MMP7, MMP9, MOS, MPL, MRE11, MSH2, MSH3, MSH6, MST1R, MT3, MTA1, MTHFR, MTOR, MUC1, MX1, MXI1, MYB, MYBL2, MYC, MYCL, MYCN, MYH11, MYLK, NAT2, NBR1, NCOA3, NEO1, NF1, NF2, NFKB1, NFKB2, NFKBIA, NGFR, NME2, NME3, NOS3, NOTCH1, NOTCH2, NOTCH4, NPM1, NQO1, NR4A1, NRAS, NTRK1, NTRK2, NTRK3, NUMA1, OAS1, OGG1, OPRD1, OPRK1, OPRM1, OSM, PAPPA, PARP1, PBX1, PBX2, PCNA, PDCD2, PDGFA, PDGFB, PDGFRA, PDGFRB, PGF, PGR, PHB1, PIK3CA, PIM1, PIM2, PLA2G2A, PLAG1, PLAT, PLAUR, PLG, PML, PMS1, PMS2, POMC, POU1F1, POU2AF1, PPARA, PPARD, PPARG, PPP1CA, PPP2R1B, PRCC, PRKAR1A, PTCH1, PTCH2, PTEN, PTGS1, PTGS2, PTHLH, PTK2, PTK7, PTPRF, PTPRG, PTPRH, PTTG1, PURA, PXN, RAC1, RAD23A, RAD50, RAD51, RAD52, RAD54B, RAD54L, RAF1, RAG1, RAI14, RALB, RAN, RAP1A, RAP1B, RAP1GDS1, RAP2A, RARA, RARB, RASA1, RASGRF2, RB1, RBBP4, RBBP5, RBBP6, RBL2, RECQL, REL, RELA, RELB, RET, RHOA, RHOH, RIPK1, RLF, ROS1, RP1L1, RPS9, RRAS, RUNX1, RUNX1T1, S100A4, SEMA3F, SEPTIN5, SERPINE1, SET, SH3BP2, SHBG, SHH, SIAH1, SKI, SKIL, SLC16A4, SLC1A1, SLC6A3, SLC7A5, SMAD2, SMAD4, SMARCA4, SMARCB1, SNRPF, SOD1, SOX1, SOX7, SPARC, SPI1, SPP1, SRC, SRD5A2, SRF, SST, SSTR1, SSTR2, SSTR3, SSTR4, SSTR5, ST13, ST8SIA4, STAR, STAT1, STAT2, STAT3, STAT5B, STK11, SUMO1, SYK, TAL1, TAP2, TCF12, TCF7L2, TEK, TERF1, TERT, TFAP2C, TFDP1, TFE3, TFF1, TFG, TFRC, TGFA, TGFB1, TGFB2, TGFB3, TGFBI, TGFBR1, TGFBR2, TGFBR3, TH, THBS2, THPO, TIAM1, TIMP1, TIMP2, TIMP3, TK1, TNF, TNFAIP1, TNFRSF10A, TNFRSF10B, TNFRSF1A, TNFRSF1B, TNFSF10, TNFSF8, TOP1, TOP2A, TP53, TP63, TP73, TPH2, TPR, TRAF3, TRAF4, TSC1, TSC2, TSG101, TUBB, TXN, TYK2, TYMS, TYRO3, UBC, UCP1, UCP2, UGDH, VAV1, VAV2, VBP1, VCAN, VEGFA, VEGFB, VHL, WEE1, WNT1, WNT10B, WNT2, WNT2B, WNT5A, WNT8B, WRN, WT1, XPA, XPC, XRCC1, XRCC2, XRCC4, XRCC5, XRCC6, YES1, YY1, ZNF146
Column: 1471-2164-8-296-S1.csv--Symbol
Caption: the SNP500Cancer resource were cultured in triplicate and total RNA extracted [see Additional file **1**]  Additional file 1Illumina probes targeting 697 cancer research candidate genes  Click here for file

Genes (28): ALDH2, BCL2L1, BIRC3, BLM, CCNA2, CCND3, CDKN1B, CHEK1, CYP1B1, FCGR2B, IFNGR1, IFNGR2, IRF1, JAK1, LMO2, LTA, MGMT, MSH2, MYBL2, MYC, OAS1, PCNA, PHB1, PIM1, PTEN, TNF, TP63, TYMS
Column: 1471-2164-8-296.nxml--Gene
Caption: additive model, and three genes exhibited one or more statistically significant haplotype partitions (Table **3**)  SNP and haplotype-based cis sequence effects on gene expression*ALDH2BCL2L1BICBIRC3BLMCCNA2CCND3CDKN1BCHEK1CYP1B1FCGR2BIFNGR1IFNGR2IRF1JAK1LMO2LTAMGMTMSH2MYBL2MYCNBS1OAS1PCNAPHBPIM1PTENTNFTP73LTYMS

Paper: PMC2077339
